Gene lists read by software from the paper's tables and supplementary files (Rummagene). Names were converted to human gene symbols, whatever the organism studied; row order is not kept.

Genes (5): MAFB, CD84, CD69, MED15, NR2F2
Column: pharmaceutics-14-01648.nxml--Main_Associations

Paper: PMC9412998
